Source: Rummagene, which extracts columns of genes from supplementary tables. Genes are given as human symbols even where the study used another organism, and not in the table's order.

Genes (16): AGO2, ELAVL1, EWSR1, FUS, IGF2BP1, IGF2BP2, IGF2BP3, MOV10, PTBP1, PUM2, QKI, SRSF1, TAF15, TARDBP, TIA1, TIAL1
Column: srep14577.nxml--Gene_ID
Caption: become topologically disconnected. The biological functionalities of these ncRNA-bridges related proteins are shown in **Table 2**  Annotated information and functionality of proteins with the highest degreeELAVL1IGF2BP3SRSF1IGF2BP2TARDBPTIAL1IGF2BP1FUSPTBP1TIA1EWSR1FUS_mutantAGO1-4AGO2TAF15MOV10PUM2TNRC6A-CQKI

Paper: PMC4602215
